Paper: PMC11673196
Gene lists read by software from the paper's tables and supplementary files (Rummagene). Names were converted to human gene symbols, whatever the organism studied; row order is not kept.

Column: antioxidants-13-01574.nxml-Table_1-Gene
Genes (7): MAS1, AGTR1, CBS, ACE2, ACE, AGT, DAO
